Paper: PMC6727631
Gene lists read by software from the paper's tables and supplementary files (Rummagene). Names were converted to human gene symbols, whatever the organism studied; row order is not kept.

Column: Table_4.XLSX-Sheet2-Supplementary_Table_4_ABP_comparison_HAUbC2Br_vs_HAUbPA; Table_4.XLSX-Sheet2-Unnamed_21
Caption: (Figure 2A). We also analyzed probe-captured material by quantitative mass spectrometry (Figure 2B and **Table S4**)  Click here for additional data file
Genes (40): BAP1 EIF3F OTUB1 OTUD4 PRPF8 UCHL1 UCHL3 UCHL5 USP1 USP10 USP11 USP14 USP15 USP16 USP19 USP24 USP25 USP28 USP3 USP30 USP31 USP32 USP33 USP34 USP35 USP36 USP37 USP38 USP4 USP40 USP42 USP43 USP47 USP48 USP5 USP54 USP7 USP8 USP9X VCPIP1

Column: Table_4.XLSX-Sheet2-Unnamed_20
Caption: (Figure 2A). We also analyzed probe-captured material by quantitative mass spectrometry (Figure 2B and **Table S4**)  Click here for additional data file
Genes (35): BAP1 EIF3F OTUB1 OTUD4 PRPF8 UCHL1 UCHL3 UCHL5 USP10 USP11 USP14 USP15 USP16 USP19 USP24 USP25 USP28 USP3 USP30 USP32 USP34 USP35 USP36 USP37 USP38 USP4 USP40 USP42 USP47 USP48 USP5 USP7 USP8 USP9X VCPIP1

Column: Table_3.XLSX-Sheet1-Gene_name; Table_1.XLSX-DUBs-T_Gene_name; Table_1.XLSX-DUBs_simple-T_Gene_name
Caption: (92,954 entries). Intensity values were used to compare against the DUB proteome and transcriptome (**Table S3**)  Click here for additional data file
Genes (72): ALG13 ATXN3 BAP1 BRCC3 COPS5 COPS6 CYLD EIF3F JOSD1 JOSD2 MINDY1 MINDY3 MINDY4 MPND MYSM1 OTUB1 OTUD4 OTUD5 OTUD6B OTUD7B OTULIN OTULINL PAN2 PRPF8 PSMD7 STAMBP STAMBPL1 UCHL1 UCHL5 USP1 USP10 USP12 USP13 USP14 USP15 USP18 USP19 USP2 USP20 USP21 USP22 USP24 USP25 USP28 USP3 USP31 USP32 USP33 USP34 USP36 USP38 USP39 USP4 USP40 USP42 USP44 USP47 USP48 USP49 USP5 USP53 USP54 USP6 USP6NL USP7 USP8 USP9X VCPIP1 YOD1 ZC3H12A ZRANB1 ZUP1

Column: Table_2.XLSX-DUBs-Gene_names
Caption: al., 2017 that were then matched to the MCF7 transcriptome using Perseus software (v1.6.0.2) (**Table S2**)  Click here for additional data file
Genes (65): ALG13 ATXN3 BAP1 BRCC3 COPS5 COPS6 CYLD EIF3F JOSD2 OTUB1 OTUB2 OTUD1 OTUD3 OTUD4 OTUD5 OTUD6B OTUD7A OTUD7B OTULIN PRPF8 PSMD14 PSMD7 UCHL3 UCHL5 USP1 USP10 USP11 USP12 USP13 USP14 USP15 USP16 USP19 USP2 USP20 USP21 USP22 USP24 USP25 USP28 USP3 USP30 USP31 USP32 USP33 USP34 USP35 USP36 USP37 USP38 USP39 USP4 USP40 USP42 USP43 USP45 USP46 USP47 USP48 USP5 USP7 USP8 USP9X VCPIP1 ZRANB1

Column: Table_2.XLSX-DUBs_simple-Gene_names
Caption: al., 2017 that were then matched to the MCF7 transcriptome using Perseus software (v1.6.0.2) (**Table S2**)  Click here for additional data file
Genes (64): ALG13 ATXN3 BAP1 BRCC3 COPS5 COPS6 CYLD EIF3F JOSD2 OTUB1 OTUB2 OTUD1 OTUD3 OTUD4 OTUD5 OTUD6B OTUD7A OTUD7B OTULIN PRPF8 PSMD14 PSMD7 UCHL3 UCHL5 USP1 USP10 USP11 USP12 USP13 USP14 USP15 USP16 USP19 USP2 USP20 USP21 USP22 USP24 USP25 USP28 USP3 USP30 USP31 USP32 USP33 USP34 USP35 USP36 USP37 USP38 USP39 USP4 USP40 USP42 USP43 USP45 USP46 USP47 USP48 USP5 USP7 USP8 USP9X ZRANB1

Column: Table_1.XLSX-DUBs-C_Gene_id
Caption: dividing normalized values by gene length, multiplying by 109, and taking the log2 values (**Table S1**)  Click here for additional data file
Genes (69): ATXN3 BAP1 BRCC3 COPS5 COPS6 CYLD JOSD1 JOSD2 MINDY1 MINDY3 MINDY4 MPND MYSM1 OTUB1 OTUD5 OTUD6B OTUD7B OTULIN OTULINL PAN2 PRPF8 PSMD7 STAMBP STAMBPL1 UCHL1 UCHL5 USP1 USP10 USP12 USP13 USP14 USP15 USP18 USP19 USP2 USP20 USP21 USP22 USP24 USP25 USP28 USP3 USP31 USP32 USP33 USP34 USP36 USP38 USP39 USP4 USP40 USP42 USP44 USP47 USP48 USP49 USP5 USP53 USP54 USP6 USP6NL USP7 USP8 USP9X VCPIP1 YOD1 ZC3H12A ZRANB1 ZUP1
